Paper: PMC11347397
Source: Rummagene, which extracts columns of genes from supplementary tables. Genes are given as human symbols even where the study used another organism, and not in the table's order.

Column: gaae027.nxml-Table_1-Immunoblotting
Genes (6): ATM, ATR, CDKN2A, HMOX1, HSPA1A, TP53
